Paper: PMC13562495
Gene lists read by software from the paper's tables and supplementary files (Rummagene). Names were converted to human gene symbols, whatever the organism studied; row order is not kept.

Column: 13402_2026_1231_MOESM1_ESM.xlsx-DEGs-Unnamed_6
Genes (391): A2M, ACTB, ACTG1, ACTN1, ADIRF, AGR2, ALDH2, ALDOA, ANAPC11, ANKRD28, ANKRD37, ANXA2, ANXA4, ANXA5, AP2M1, AP2S1, APLP2, APP, ARF5, ARLN, ARPC1B, ASAH1, ASPH, ATOX1, ATP5F1B, ATP5F1C, ATP5MC3, ATP5MF, ATP5MK, ATP5PD, ATP5PF, ATP6AP2, ATRAID, BCAP31, BEX3, BIRC3, BNIP3L, BRI3, BRK1, BSG, BST2, BTG1, BTG2, C1QBP, CALD1, CALR, CALU, CANX, CAPZB, CCL4, CCL5, CCN1, CD151, CD320, CD37, CD3D, CD3E, CD48, CD52, CD59, CD63, CD69, CD81, CD9, CD99, CDC42EP1, CEBPD, CFL1, CHCHD2, CHORDC1, CKAP4, CLIC1, CLIC4, CLTA, CNN3, CNOT6L, COMT, COX5A, COX6A1, COX6C, COX7A2, COX8A, COXFA4, CREG1, CRIP2, CRTAP, CSRP1, CST3, CSTB, CTNNA1, CTNNB1, CTSA, CTSB, CTSC, CTSL, CTSZ, CXCL16, CXCL2, CXCR4, CYB5A, CYB5R3, CYSTM1, CYTIP, DAD1, DBI, DDAH2, DDOST, DDX3X, DNAJA1, DNAJB1, DSTN, DUSP2, DYNLRB1, DYNLT1, EID1, EIF4EBP1, ELF1, EMP2, ENO1, EPAS1, ERGIC3, ERH, ETHE1, ETS2, EVL, EZR, FABP5, FAM107B, FCGRT, FKBP1A, FLNA, FTH1, FTL, GABARAP, GAPDH, GAS6, GNB2, GNG10, GNG5, GPBP1, GRINA, GRN, GSN, GSTO1, GSTP1, GUK1, H3-3A, HCFC1R1, HEXB, HLA-DPA1, HLA-DRA, HLA-DRB1, HLA-DRB5, HMGN2, HSBP1, HSP90AA1, HSPA1B, HSPA6, HSPE1, HSPH1, ID1, ID3, IER3, IFI27, IFI6, IFITM1, IFITM2, IFITM3, IFNGR2, IGFBP2, IGFBP4, IGFBP7, IL7R, ILK, ISG20, ITGB1, ITM2B, JCHAIN, JUN, JUND, KDELR1, KDELR2, KLF4, KLF6, KRT18, KRT19, KRT8, LAMP1, LAMTOR1, LAP3, LAPTM4A, LDHA, LEPROT, LGALS1, LGALS3, LGALS3BP, LGMN, LIMS1, LTBP4, LY6E, LYZ, MARCKS, MARCKSL1, MDH2, MDK, MGLL, MGST2, MGST3, MICOS10, MIF, MT1E, MT2A, MYDGF, MYH9, MYL12A, MYL12B, MYL6, NBL1, NDUFA12, NDUFAB1, NDUFB2, NDUFB4, NDUFB9, NDUFC1, NECTIN2, NENF, NEU1, NFIC, NME2, NME4, NPC2, NPDC1, NPTN, NQO1, NR4A2, NUCB1, NUCKS1, OST4, OSTC, P4HB, PARK7, PCBD1, PDCD5, PDE4B, PDIA3, PDIA6, PDLIM1, PEA15, PEBP1, PFN1, PGAM1, PGC, PGK1, PGRMC1, PHLDA1, PHLDA2, PIM2, PKM, PLAUR, PLD3, PLPP1, POMP, PPA1, PPDPF, PPIA, PPIB, PPIC, PPP1R2, PPP2R5C, PRCP, PRDM1, PRDX1, PRDX3, PRDX4, PRDX6, PRELID1, PSAP, PSMA7, PSMB2, PSMB5, PTMS, PTPRC, PTPRCAP, PTTG1IP, QSOX1, RAB11A, RAB13, RAB2A, RAC1, RALA, RCN1, RDX, REL, RGS1, RHOA, RHOB, RHOC, RHOH, RNASE1, RNH1, RPLP0, RPN1, RPN2, RPS27, RTL8C, RTN4, S100A10, S100A11, S100A13, S100A16, S100A6, SAMSN1, SCARB2, SEC11A, SEC61G, SELENOM, SELENOP, SELENOW, SEM1, SEPTIN11, SERF2, SERPINB6, SERPINH1, SLC25A5, SLC3A2, SMAP2, SMCHD1, SNX3, SOCS3, SOD2, SPARC, SPINT2, SPTBN1, SRI, SRP14, SRP9, SRSF7, STK17A, STK17B, STMN1, STOM, SUMO2, TAGAP, TAGLN2, TALDO1, TAX1BP3, TCEAL4, TCEAL9, TCF4, TENT5C, TGFBR2, TIMP1, TLN1, TM4SF1, TMED2, TMED9, TMEM14C, TMEM176A, TMEM176B, TMEM59, TMSB10, TNFAIP3, TNFRSF1A, TPI1, TPM1, TPM4, TSC22D1, TSC22D3, TSPAN13, TSPAN3, TSPO, TSPYL2, TUBA1B, TUBA4A, TUBB, TXN, TXNDC17, UBB, UQCRQ, VAMP5, VDAC1, VIM, WARS1, WASF2, WDR74, YBX1, YBX3, YIF1A, YWHAH, ZFP36L2, ZYX

Column: 13402_2026_1231_MOESM1_ESM.xlsx-DEGs-Overlapping_Genes
Genes (19): BIRC3, CCN1, CD37, CD3D, CD3E, CD48, CD52, CLIC4, HLA-DRB1, HSPA6, IFITM2, IGFBP4, LYZ, NR4A2, RHOH, SOCS3, SPARC, TIMP1, TM4SF1

Column: 13402_2026_1231_MOESM2_ESM.xlsx-disulfidptosis-related_genes-SLC7A11
Genes (17): ABI2, ACTB, BRK1, CYFIP1, DBN1, DSTN, FLNA, FLNB, MYH10, MYH9, NCKAP1, PRDX1, RAC1, RPN1, SLC3A2, TLN1, WASF2
